Paper: PMC6514858 (part 1 of 3)
Gene lists read by software from the paper's tables and supplementary files (Rummagene). Names were converted to human gene symbols, whatever the organism studied; row order is not kept.

Column: 41388_2018_488_MOESM2_ESM.xlsx-MErT_GES-MErT_GES
Caption: As EMT has been extensively studied in multiple human carcinoma types [17–**2**]  Supplemental dataset 2 - Signature lists and Oncomine
Genes (951): ANTXR2, ZFYVE28, CNN1, FEZ1, MYL9, PRKAG2, PLEKHA1, KHK, IRAG1, HR, RDM1, FCGRT, PIM3, PRDM8, TGFBRAP1, HRCT1, GALNT14, STC2, ESRP1, SLURP1, AP1S2, ITGA2, ARG1, IGFBP6, NSMAF, VAMP1, SLC46A1, VIM, PCDHB12, IGF2R, COLGALT2, RFESD, MAP3K7CL, ATP10D, PCDHB6, RNLS, PKIA, ADAM19, GDPD5, WNT6, PLAAT2, TLCD4, NHS, ZNF135, KCNC1, NBL1, LRRC4C, SEMA3F, DOCK8, TTC36, DNAH12, SEMA4D, CTSO, RRAGB, GALNT7, QPRT, BRINP1, CEND1, MBP, PSORS1C1, CHST2, NLGN1, RINL, ME2, SLC7A6, HSPA4L, H3C11, PLEKHH1, MYOF, PCOLCE2, LRP2BP, IYD, SLAIN1, MAP1LC3A, ACTG2, CRACR2B, PRSS8, L2HGDH, ZC3H12B, ACOXL, SERPINF2, NR2F1, MICAL2, ARHGAP23, KCNJ11, PPP1R9A, RTN1, GRK6, AURKC, PCSK5, BEND7, ARHGAP22, FNDC5, ISX, CXADR, DAB2, EMB, PDGFRB, PTDSS1, ABCG2, GAS1, SMARCD2, SAMD14, CLCF1, ELAVL2, AK5, RPP25, TCF7L1, CXCL16, SNED1, UBQLNL, KLHL1, MCF2L, RSPO4, LRRC26, TNFRSF1B, TMPRSS4, CD274, OPRK1, KIAA1671, RFTN1, GRK5, FAM149A, ANO2, TRIB1, FOXC1, GMDS, NEIL2, YPEL4, STON1, SLC22A15, AGPAT3, ERP27, TMEM125, SYT2, LCP1, JAM3, PIK3AP1, PROX1, RIMKLA, RWDD2A, ACOX2, MAPK13, MFHAS1, CCN2, CYFIP2, CLDN4, CACNG4, FRMD5, ATP6V0E2, CFAP144, CSPG5, ITIH3, SMPDL3B, LIX1L, GNPTAB, KIF21B, APCDD1, LMO7, OLFM1, YPEL3, KLK3, CASP12, TMEM87A, CAPN6, PADI2, MGAT4A, ACSL1, MREG, NUP62CL, OCLN, ERBB3, NUCB2, AP1S3, HLA-DPA1, GPRC5B, DISC1, LY6H, TRAPPC9, PI4K2B, WDR7, MAML2, FMOD, FHIT, MPZL2, FBXL7, MAPT, NRCAM, HHEX, EDN1, PLEKHS1, RETREG1, KCNQ5, HAO2, ANO4, PODXL, KCNMB4, AGFG2, FBLN1, UBE2QL1, RAF1, FAM43B, CDKN1C, SVEP1, PARVA, KEL, NPR3, TGFBR2, SLC10A7, NTN4, HAPLN3, CSF1R, DNMT3B, EMID1, NOX5, DOCK4, ZMIZ2, CCDC149, USP11, EMILIN2, CHST1, BRCA1, PLXND1, NAV2, NCAPG, CCDC83, MAFK, PXDC1, QKI, RSPH1, PXDN, NIBAN1, SAMD12, ATOH8, TMEM184A, SORBS2, PRR15L, MPP7, EXOC6, SLC27A2, SMO, CPNE7, TXNDC12, PHLDB2, AGPAT4, CDCP1, TENM2, RAB3IP, TNNT1, ITPRIPL2, SH3PXD2A, DDAH1, NTN1, SP6, SFI1, RHOBTB1, CCL2, PIK3CB, CRISPLD1, DDC, MYB, CYP3A43, TMEM163, LIMD2, IGDCC3, UACA, NDRG4, BEND5, ZNF541, SLC9A2, MARS2, FREM1, CNTD1, ACTA1, ANKRD6, ADAP2, PIANP, RBFOX3, GLDC, ABCA3, MB, KIF9, SH3GL3, KLK15, SBSPON, HGD, MSMO1, NR5A2, TUBB2B, LRRC36, NECTIN3, PHF21B, IBA57, ST14, CLEC2B, RALGAPA2, LRIG3, ADAMTS9, BDKRB1, VWA5A, UST, ANKRD2, MYLK, SLC44A5, UTS2B, RBM47, STARD4, CYB5R5, SH3BGRL2, RLN2, MNX1, PEAK1, PCDHB15, GAS2, CMTM3, CNKSR2, SPARC, CYP3A7, IPO8, ISYNA1, WDSUB1, TACC2, RNF144B, ANXA1, ZNF711, AKAP14, HSD3B7, LINGO1, KCNC4, PRB3, DMKN, SLC29A2, PCDH9, HINT3, PPP1R14C, SCN4B, FASN, USP18, BEX1, IHH, SPSB1, MDN1, IL11RA, SLC12A8, OVOL1, DPYSL4, APOBEC3D, GPR19, ICAM4, IGF2, PARD6A, IFIH1, SLC4A4, POLR1B, TMTC1, ATP1A2, GRB7, NECTIN4, CCDC3, RUBCNL, SCN3A, CXXC4, PLAU, LMCD1, CEBPA, E2F8, TNFRSF10A, WWC1, GOLT1A, RNF128, COL8A2, CHST11, LRRN1, ESRP2, GDPD1, PNMA2, SLCO4A1, FSD1, KPNA2, FOXS1, TBX2, MCM10, CNPY4, FERMT1, RELN, INSIG1, ELF5, SLC6A11, PCDHB2, ANLN, USP43, PAX1, H2AC4, TSPOAP1, CD302, STX2, TXNL4A, LDLR, HOXA11, TMPRSS2, GAS2L3, ARHGAP11A, PLXDC2, SHC4, EFEMP1, PLEKHB1, MCOLN2, COL23A1, PRRT2, SYNGR4, SACK1D, CCDC110, PARM1, GLOD5, RABGAP1L, CYP2J2, PCDHB7, SPEG, RAD51B, SYT4, CYP3A5, EBF3, TRPC1, EPB41L5, HEG1, CELF5, LKAAEAR1, KNTC1, NACAD, TAMALIN, H2BC26, SACS, MUCL1, SLC1A3, SLC29A1, TM7SF3, NRXN2, CCL26, PPP2R2C, BCAS1, FAM111A, SCHIP1, FRMD6, S100A10, HOXA7, SAMD10, DCAF1, AKAP9, GLYATL1, RGS2, FOXD1, FZD6, CAAP1, INSIG2, ARHGAP20, TGFB3, B3GAT1, CYB5R2, GLYATL2, ETNK2, CDC6, FOSL2, SGMS2, CRYBG2, CCDC82, PRR16, IL6R, MXRA7, DST, FAM133A, FKBP1B, TMEM144, FAM177B, CUX2, PCDHB8, RAB27B, FBXL2, EFHC2, ABCC8, CDCA5, ATP6V1B1, LRRC8B, MYO5C, CAV2, APOD, NFKB2, IRF6, DRC10, FXYD6, FAM174B, EML5, SLAMF9, NCALD, ATP10A, LRRC4B, FBLIM1, RDH10, PNPO, MMP7, NLRP1, EPSTI1, PRKAR1B, DUSP19, DYNLT2, SIX2, HSH2D, HSD17B13, AS3MT, TGFBI, MRPL44, LRP8, DPP4, RIGI, ENOX1, SPOCK1, NBEAL2, TMEM44, NR3C1, CENPV, MSMB, ZEB1, BRI3BP, RTN2, PLCB1, EPHB6, EMP1, STAC, CYP3A4, SSTR2, HID1, PALM2AKAP2, KCNN1, H2AX, PALS1, NUP210, ALDH1A3, ACSM3, SLFN5, PIM2, EFNB3, NES, SOWAHB, SI, TLE4, GAB1, DTWD2, PRKCA, DNAAF3, APOL4, PLCL2, POPDC1, SLC7A5, SERPIND1, SQOR, MAN2A2, NMU, KLF4, RLN1, CRISPLD2, NTF4, ATP2C2, PCDHB14, PALM3, LPIN1, EPHX4, RGS3, KNG1, USP51, ASPA, LIMA1, ARHGAP26, PPL, IL34, DENND11, PLCH1, SMPDL3A, MCAM, ACSF3, TUBB6, PEG3, KALRN, VPS13A, RBP4, PARD6B, PCOLCE, NKX3-2, ATP1B2, FBLN7, ANKRD22, EXPH5, ODAM, DNAH11, COL13A1, NANOS1, TMEM37, CDCA2, AKNA, GALNT3, HOXB5, SOX9, MYEF2, CALCOCO1, TENT5A, MSRB3, NDC1, DCHS1, TMEM62, DAPK1, CEP76, PFN2, FAM20C, TNNI1, SPARCL1, LGALS8, HFM1, C1R, PGM5, ITM2C, HYAL3, PCDHB9, PCDHB10, HASPIN, AQP3, NUDT10, LGALS1, BPIFB1, DOP1B, TRPM8, SIDT1, PMAIP1, ZNF165, RORA, S100B, ALPL, ABCA12, ROR1, BMP6, HLA-DPB1, PRRX2, PTN, ELF4, FADS1, FOLR1, MAMLD1, ECT2, ARTN, SEMA6D, ROR2, TJP2, RAB40C, BIRC3, ALOXE3, TMEM45B, WNT7B, LRFN2, APC2, OR7G1, SMKR1, NCAPH, HK3, NPB, SCARA3, PALMD, GADD45G, CENPA, GCG, INPP5D, DENND2A, KLHL23, PBK, RNF208, CCNF, ARHGAP24, ANK1, ALDH3B2, FAM3B, COL5A1, THBS4, ELOVL6, WWC2, MPV17L, TRABD2B, ST3GAL6, BSPRY, VAX1, S100A2, CFAP92, LRATD2, CCDC183, SLCO2A1, LOXL2, MAPKAPK3, PRSS27, SULT1A1, GYPC, IFI44L, RAI2, RASGEF1A, KSR2, TTC39A, THEM6, CHN1, ZNF454, RAB17, S100A3, SCUBE1, PLEKHA4, SNCA, LRRTM1, TNFRSF11B, CTRL, CORO2A, RHPN1, CIB2, COLQ, SGSM3, ITGA2B, WNT10A, MCTP2, PLK1, TC2N, FAIM2, SH2D4A, DAPL1, AGR2, PLPBP, PMP22, ARHGAP31, PDGFRL, RTKN2, OSBPL6, IQSEC3, EFHD1, MAP1B, CKMT2, AFAP1L2, EBF4, LRSAM1, MDFIC, LLGL2, ARAP3, SERPINE2, ARHGEF38, MUC12, CYS1, MAP3K12, CRMP1, NIPA1, SULF2, CAMKMT, ST3GAL3, TBX19, E2F2, CYP26B1, TRIP13, BIRC7, ARHGEF6, SYCE1, CDCA7L, SCRN1, ATP8B1, RNFT2, MIF4GD, ZNF572, PRX, TDO2, ASB8, KIF16B, SLC25A19, RANGAP1, MMP2, PLCD4, AGBL3, ABTB1, TFRC, ZSCAN16, FHOD1, DNAH6, FGL1, PAG1, BUB1B, TIMP1, WRAP53, A2ML1, AKAP1, IGFBP5, CHAC2, BLNK, CPNE5, LONRF2, PCDHB16, SH3YL1, FZD2, LITAF, PCDHB11, TTC13, IRS1, DOHH, PKIB, KIF15, KIF25, CAMK2B, LIPH, TKTL1, TMEM176B, LMNB1, ESCO2, FNDC4, PAPLN, GPR160, EGFLAM, ST8SIA4, SFRP1, ETV5, PLS1, ALAS1, ACSL6, DAPK2, PLA2G4F, CACNA1G, EHF, BAG1, DGKA, OSBPL3, EPHA10, SAMHD1, PHKG1, IL11, HOXB6, H2AC21, TM4SF1, MPP1, UPK3A, AASS, BLM, NGFR, C1S, BRCC3, WIPF1, KRAS, BICDL2, HTRA1, LBR, TSPAN12, ZNF620, EXTL1, LAMB1, BMP1, GBP1, PRICKLE2, HLA-DRB1, GLI3, PRODH, FMO4, GRP, FUT3, DNASE1, LHFPL2, CHDH, CBLN2, MID1, MATN3, RBPMS, RALGPS1, COBL, TTL, TSPAN13, SLC45A2, TSPAN15, NTRK2, ZNF385B, MORN3, ELOVL4, IGSF1, ENPP4, TBC1D30, DBNDD1, IFITM5, PARP9, TPBG, NELL2, PDK3, FRY, CLEC7A, DCN, AZIN2, TAFA2, GK5, CAVIN2, ICA1, MFGE8, KLF12, KLK1, PTPN21, COL3A1, SPTBN1, SLC18B1, WFDC1, FTCDNL1, DOK7, OBSL1, SLC38A3, SYDE1, ZNF469, RTL5, CDH18, SLC22A4, APBB1, ETNPPL, ITGA6, CCDC88C, FOXD2, ZCCHC18, TM7SF2, SHF, OGDH, GCA, RASAL3, DTX3, GRHL1, NEURL1B, TTR, PREX2, CDH23, ELOVL7, ZYG11A, MCUB, FYCO1, MRC2, HSPB2, NFE2L3, HOOK1, AGT, NAP1L3, MYRIP, DKK3, SYT17, THSD7A, EPCAM, CELSR2, KANK1, ACSL4, SULT2B1, SGMS1, LEF1, DLGAP5, SPINK1, CHGB, PELI2, VWA5B1, FHL1

Column: 41388_2018_488_MOESM2_ESM.xlsx-EMT_GES-EMT_GES
Caption: As EMT has been extensively studied in multiple human carcinoma types [17–**2**]  Supplemental dataset 2 - Signature lists and Oncomine
Genes (949): SGO2, MAP3K12, EHF, DPP4, LMCD1, NAP1L3, NOVA1, CASQ1, TRIM10, OR2F1, TCF7L1, GFPT2, CHST2, RNF217, EPHB6, SAMD14, KCNMB4, THSD7A, TMTC1, MIF4GD, TUBB6, MYRIP, NUP210, MND1, TTC13, TBC1D30, XRCC2, TMPRSS4, DAB2, TGFB3, CA10, FOXD1, CXCL16, TNFRSF11B, NTRK2, PLA2G4F, A2ML1, TRPM8, PLEKHB1, SERPINE2, GNPNAT1, CBLC, BEND5, ANTXR2, RASAL3, ATAD2, CPNE7, CDC6, CEND1, RBP4, WDR76, RHPN1, SYT17, ERP27, RUBCNL, PLEKHA4, GSDME, BIRC7, RBMS2, CABP7, CFI, SYT4, PLS1, FCRL1, TMEM62, ADAMTS9, CHGB, ME2, HLA-DPB1, BSPRY, MCC, CAMK1D, FNDC4, TIPIN, ZBTB25, TPM2, TERT, HSH2D, NDC80, RELN, FMOD, STK32B, TRIP13, CDCP1, MATN3, ACOXL, ATP1A2, SV2C, SLC16A2, SCARA3, IYD, EBF4, MFGE8, MBD5, GPR19, KBTBD8, ROR2, ASIC2, GRK5, TUBGCP5, HAPLN3, RDM1, TPBG, EFEMP1, ECT2, OSBPL3, TOM1L1, TLE4, SPTBN1, APC2, AUTS2, SYT2, ALDH1A3, HHEX, CNTN3, CLEC2B, PLAU, EMID1, ITGA2B, CHDH, PFKFB2, IGFBP6, ETNPPL, ZEB1, COBL, UACA, PRKCH, HOXA11, CASR, MAN2A2, HASPIN, NCALD, FKBP9, LONRF2, HOXA7, MYLK, MSRB3, GCA, CIDEB, FZD6, DPYSL4, BRCA1, PGM5, EML5, MFSD6L, ELOVL4, ESRP1, RSPO4, TPD52, FOXG1, BLM, ARAP2, DYNLT2, RBPMS2, TNS3, IL34, ANXA1, OBSL1, EGF, ETV5, CILP2, FXYD3, LARP4, UPK3A, OAS3, TRABD2B, CNPY4, HHAT, FAM174B, STARD4, HS6ST2, PPP1R14C, ORC1, IL11RA, PHF21B, NBL1, GABRA4, SMPDL3B, EMP1, IGSF1, SPARC, AHR, ACOX2, DOK4, SKA1, NR3C1, ICAM4, TDO2, SYNGR4, TIMP1, CCDC112, NECTIN4, SIDT1, KCNC1, SYDE1, EPHX4, RFESD, NUP62CL, SH2D4A, GLYATL1, BICDL2, NFIB, RBL1, NLRP1, FADS1, MCOLN2, MAST4, NECTIN3, SLC18B1, SLC1A3, TGFBI, EXPH5, RASGEF1A, EPHA10, LY6H, ST14, DCHS1, GLOD5, RIMKLA, MSMB, ALAS1, SACK1D, CDCA2, OXR1, WLS, GRB7, PEAK1, IQSEC3, PRRX2, GOLT1A, BRCC3, INPP4B, HRCT1, FKBP7, TAMALIN, MRPL11, KIF25, PXDC1, FGL1, GNG2, WFDC1, SUSD1, NES, LRRC36, PPP4R4, TNNI1, MMP7, DISC1, TTK, FBXL7, EPS8, TMEM253, VPS13A, PLCB1, HOOK1, GDPD5, FASN, BEX1, ADAM19, GAS1, ADAP2, TSPAN15, ATP10A, HK3, GCG, S100B, FRAS1, KLHL1, ACTA1, LKAAEAR1, SEMA4D, ADCY2, NTF4, KIF21B, RAB27B, FAM20C, ARHGAP20, CORO2A, PXDN, TM7SF3, MPV17L, TSHZ2, AKNA, FLRT2, LAMB1, TAFA2, FOSL2, DDAH1, MYOF, AGR2, KLF12, CRISPLD1, CYP3A4, OGDH, KSR2, GLI3, TACC3, HGD, TAOK2, PDGFRB, AHSG, EMILIN2, ATP1B4, MCTP2, ATOH8, FAM43B, EXOC6, RNLS, LRRC4B, FYN, CARTPT, QPRT, TJP2, MAOB, NCOA7, DOCK8, NPB, MAFK, CACNA1G, TM4SF1, CTIF, SAMHD1, DAPK1, HR, SLC46A1, TTR, PCDHB16, ST8SIA4, PPM1N, VWCE, TRHDE, TNS1, SLC9C2, SIX2, MXRA7, SLC45A2, ST3GAL6, PCDHB14, ZP3, GRHL3, SPINK1, ATP6V0E2, NEDD1, HOPX, GALNT14, FBLN1, EGFLAM, ELF5, ACSL1, PIK3AP1, ARHGAP24, PARD6B, MNX1, LRATD2, WDSUB1, BMP6, RGS2, MB, TMEM176B, RTL5, TNC, PKP1, CACNG4, SPINK8, NGFR, TFDP3, RLN1, TSPOAP1, PGC, CADPS2, OVOL1, PMAIP1, LRRK2, COLEC12, TNNT1, WDR86, GDPD1, EPSTI1, ABCA3, ARHGAP23, BIRC3, AKAP9, BUB1B, CDH18, OPRK1, TMEM37, USP11, CTRL, DMKN, YPEL4, ANO4, FSD1, LRRC4C, RFTN1, KIF16B, CCDC82, RAF1, CDCA5, FGFR2, RLN2, TKTL1, SPIB, DDC, PPP1R9A, E2F8, BANK1, SLC44A5, FTCDNL1, MYOM1, ARHGAP28, FREM1, SLC7A5, EFNB3, LRP8, NSMAF, CWH43, ELOVL7, CCL26, AURKC, CFAP92, SYT13, THBS4, FBLN7, FBXL2, KIF14, RAI2, MROH8, LRRC8B, C1R, USP18, FHOD1, S100A2, NR5A2, PLAAT2, HSPB2, DKK3, APCDD1, TBX19, CAPN6, TNFRSF10A, GCLM, WWC2, TRIM46, ISX, CCDC3, SPAG17, AKAP14, CCN2, CXADR, LRFN2, SORBS2, GRP, SLC6A11, PRRT2, CUX2, PAG1, C1QTNF6, CEBPD, LCP1, CYP26B1, DGKA, IFIH1, PAX1, ZNF711, BCAS1, OTULINL, QKI, KCNH3, H2BC26, EPCAM, STING1, KNTC1, GPR160, CTSC, ALOXE3, SMO, TMEM44, HYAL3, USP31, CLEC7A, ZFYVE28, SGMS2, GALNT7, EYS, ETNK2, SCN4B, STX2, PTN, ARHGEF25, LRRC26, FZD2, DSC1, SYCE1, FAXDC2, HERC3, BPIFB1, SPOCK1, SLC25A19, FOXS1, CDKN1C, GNE, KRT20, VAX2, UGT2B4, NBEAL2, TUBB2B, SLC27A2, HID1, DACT3, KIF11, MYB, SNCA, CBLN2, LEF1, ENTPD5, TMEM45B, RBM47, AFAP1L2, SLC39A12, S100A3, PLCL2, FZD7, INSIG1, TEK, ACSL4, WIPF1, NANOS1, PNLIPRP2, NLGN1, MTMR1, FGF1, SLC41A2, APOD, TSPAN13, SSTR2, PNMA2, PMP22, IGFBP5, CCDC83, TEAD2, SLC29A1, PROCR, PALM2AKAP2, ESRP2, CCDC110, ITGA6, PRSS27, KCNH8, ELAVL2, FMO4, SVEP1, CIB2, LY75, USP43, SLC38A3, RBPMS, DTX3, S100A10, ATP1B2, PRR16, CAV2, RPP25, MESP1, RBFOX3, PRR15L, MID1, HTRA1, MYO18A, SHANK2, ABCA12, CASP5, TMEM125, MSMO1, SULT2B1, ZCCHC18, NRCAM, TMEM144, EXO1, PCOLCE2, KCNH6, TMEM79, TTC39A, WNT7B, ABCC8, TMEM184A, PIM2, SOWAHB, ZNF629, KLF4, HLA-DOA, ASB15, CNN1, MUC12, SFRP1, NR2F1, TTC28, APBB1, ARAP3, KLK1, H2AX, ALDH3B1, PAQR8, NRXN2, GNG4, AKAP1, FST, CYS1, CHAC2, AQP3, NDRG4, JAM3, CAMKMT, SFI1, MCTP1, ITM2C, CMTM3, F5, NCAM1, DCN, DTL, VIM, CYP3A5, DNAI3, FCGRT, EXTL1, BDKRB1, KNG1, PEG3, FHIT, SLFN12L, AP1S3, DEFB132, IL6R, MGAT4A, HEG1, SLC35A3, NTN1, PARD6A, SLAIN1, LDLR, NOX5, NBEA, NDC1, TTC36, ANTXR1, JCAD, SASS6, DNASE1, GALNT3, TBC1D8, EPB41L5, CLDN4, THSD7B, FANK1, OR52A1, FNDC5, E2F2, MARS2, NMU, BMF, BMP1, LRRTM4, CENPN, AGPAT4, DGKH, FAM149A, FBLIM1, PCSK5, UTS2B, PI4K2B, VWA5A, SOX6, NIBAN1, RTN2, LPIN1, SLC9A2, SCRN1, FAM133A, TGFBR2, IRAG1, HSD11B2, ISYNA1, LRRN1, PDGFRL, B3GAT1, EMB, MORN3, PAPLN, WDR7, ZDHHC2, MAMLD1, TBX2, ANKRD22, PCGF5, CELF5, PRODH, UCHL5, TBXAS1, TCF19, PSAT1, CHN1, SULF2, PTPRR, IGF2, BRI3BP, MYO5C, ITPRIPL2, NAF1, CRISPLD2, PADI2, PLEKHH1, SPAG1, POPDC1, SOX9, HOMER2, CT47B1, TXNL4A, DLGAP5, ZC3H12B, ASB8, SLC7A13, TMEFF1, LIMD2, LRRTM1, ARTN, CD58, GRHL1, DOP1B, RYR2, IRS1, DNAH6, EFHD1, RHOBTB1, CCDC88C, PKIB, ENPP4, IRAK3, PCOLCE, ATP2A3, KRAS, SHF, NACAD, DOCK11, SPEG, LIPH, SERPINF2, ANKRD2, RWDD2A, SLC16A14, LGALS1, TADA2B, H3C11, TRPC1, SLC29A2, GAS2L3, RNFT2, SVIL, FOLR1, CHST11, LPAR1, GBP1, NUDT10, KATNAL2, ZNF572, ZYG11A, SCHIP1, CCDC102A, MAP3K5, F2RL1, MCAM, CRYAB, PSMB11, CXXC4, COL3A1, KIF21A, CLSPN, CHRNA3, DST, PODXL, VANGL2, KIF15, GRID2, IL17RB, F2R, FAP, CFAP144, CAVIN2, VAX1, PKIA, NPR3, AKR1D1, PCDHB15, IRF6, HSD17B13, SCN3A, LYSMD3, ALPL, TNIK, FEZ1, ZNF469, ESYT2, SNED1, TENM2, LOXL2, AGBL3, ATP6V1B1, PLK1, SLC35G1, SERPIND1, PTPRQ, COL23A1, PRDM8, EFHC2, CDH23, FAM177B, RALGAPA2, MMP2, POLQ, STARD9, PAX2, FXYD6, ATP10D, KALRN, WNT10A, TUBA3C, SEMA6D, HAO2, MYL9, PIANP, DENND1B, GATA5, SH3GL3, HINT3, SDR16C5, IHH, AGT, SLAMF9, NKX3-2, PDZD4, RORA, FOXD2, COL5A1, PLCD4, AGPAT3, MCUB, IFITM5, C1S, WWTR1, ZNF541, ODAM, ITIH3, BLNK, ZNF620, NEURL1B, APOF, CRMP1, DTWD2, EBF3, SI, TSPAN18, CCDC183, GRIA2, NIPA1, ESCO2, PCDHB10, SGO1, UBE2QL1, RABGAP1L, TACC2, RTKN2, TSPAN12, ZNF713, KLK3, TENT5A, SAMD10, PLEKHS1, CCNF, LINGO1, WNT6, FHL1, TNFRSF25, TLCD4, MAD2L1, STAC, ANKRD35, SH3PXD2A, AP1S2, NCAPG, INPP5D, SLCO4A1, GPRC5B, KCNN1, AZIN2, BTBD16, GPC3, CALCOCO1, IFI44L, H2AC21, SNTG1, ACSL3, FOXC1, MTUS1, CPNE5, PLXND1, CDCA7L, TMPRSS2, GLYATL2, SAMD12, MRC2, CEP55, ANLN, DCK, CRLF1, ACSL6, CLCF1, MPZL2, GLDC, PALM3, CHST1, HFM1, ANO2, CASP12, SLURP1, DNAH11, DKKL1, GYPC, KCNJ11, PBK, TNFRSF1B, SPARCL1, PTH1R, PPP2R2C, CCL2, FBLN2, TMEM74B, MBP, VASH2, PLEKHO1, IGDCC3, HLA-DPA1, PHLDB2, NHS, PCDHB9, PIK3CB, MAML2, LTBP1, PELI2, COL13A1, ARHGAP11A

Column: 41388_2018_488_MOESM2_ESM.xlsx-MPS-MPS
Caption: As EMT has been extensively studied in multiple human carcinoma types [17–**2**]  Supplemental dataset 2 - Signature lists and Oncomine
Genes (690): MGME1, MTDH, ALCAM, INCENP, TUT7, ARRDC1, PKM, PAWR, TET2, CSNK1E, PDRG1, PCLAF, PGLS, PTK6, ARHGAP26, PKMYT1, IFITM5, SMYD4, RAD52, ESPL1, ITPR3, SH3BGRL3, KNSTRN, CPT1A, HOXB9, HTT, B4GALNT4, HIP1R, CRTC2, FGL1, RIMKLA, SOX12, ULK1, SMG6, CCDC15, RBM12B, AKAP8L, FANCD2, LETM1, ATXN2, TAPBP, IL6R, WDR90, SETD5, TMEM106C, GINS2, LLGL2, FOXJ1, SLFNL1, CDCP1, MCM2, GDI1, AK4, PIP4K2A, RMI2, BBX, FOXM1, PACSIN1, STAG3, EXOC4, CCDC174, DOK3, SFI1, PHKA2, DAZAP1, NMU, KIF24, SIMC1, MPHOSPH8, NCAPG, TOP2A, EBLN2, PPP2R5B, MRPS17, EME1, GOLGA3, PRC1, FANCA, NAPRT, DCAF5, AASDH, ARHGEF39, IRX5, ZFYVE27, CLN3, TOM1L2, SPC25, METRNL, CERK, GRB7, PGP, MCM8, PROSER1, MORC2, JPT1, SDC1, DDX39A, SREBF2, NPEPL1, RECQL4, MCCC2, DLGAP5, HCN3, CCDC40, ATAD2, DHODH, RNASEH2A, ARHGAP11A, ABCC5, UBE2C, ATP5F1D, CUL9, WDR5, HSD17B2, MUCL1, ZBTB16, KDM5B, KANSL1, PTTG1, DIPK1B, TIGD1, UCK2, GAS2L3, RCE1, SCAMP5, DIAPH3, CLPB, ENTR1, CEP78, LTO1, ASCC3, CEBPA, TCF25, PRR7, TRIB3, TEP1, PPFIA1, ITIH4, FHIP2B, RALGAPA2, ABL1, CHKA, SKA3, POLR3E, RAB26, ARG1, OPLAH, HPRT1, ZFTRAF1, RASSF7, MYO1C, GTSE1, PIP4K2B, BCOR, RABGAP1, THBS3, PHC2, CMTM7, F8, CPNE7, RNF213, PIP5K1C, ADAP2, CGGBP1, CD2BP2, MAST1, LZTS2, ZFYVE19, FBXL6, CRIP2, POLD3, GRID2, AGRN, HIPK2, E2F2, KHDC4, TMSB10, ETF1, SLC25A13, ARTN, MIGA2, ZNF783, C2CD2L, DSTYK, KIF20A, FAM13A, CENPP, KNTC1, H3C4, MYO9B, MMP11, MYBL2, NUDT19, NCAPD2, AGPAT3, RMND5B, ZBTB37, ZNF524, RCC1, SRGAP2, EVPL, SETDB1, TPX2, RTN3, ZNF821, HSD11B2, WDR54, HASPIN, GAPDH, LARS1, PDIA2, CCDC85C, PTPN3, PUS7, TRIM10, CCNL2, NUCKS1, EFNA1, TUBA1C, EPPK1, PHF21A, PIK3R3, SUSD2, NACC2, REEP3, ABHD8, WIPI2, TTC21A, TRA2B, ZBTB17, CPT1C, PIMREG, ARHGAP33, TRNP1, ECE2, GRB14, TRPM2, SLC2A1, CCNB2, MID1IP1, SMARCC2, ZMIZ2, TIMELESS, LRRC45, RAPH1, OSBPL3, FANCI, NCAPH, VANGL1, NR2C2, ZKSCAN1, DNAH11, TACC3, FKBP4, KDM5A, PRR12, SULT1A1, CDCA5, H3C2, ZFP36L1, NLE1, XXYLT1, GRAMD1C, PDK1, TAOK2, DIAPH2, ATL3, MCM7, CSPP1, GTPBP3, STX16, PFKP, PLEKHA1, ZNF250, CEP131, ZNF165, ANLN, EGLN3, TICRR, CCDC88C, EPB41L4B, TECPR2, GSDMB, TPRN, RIOK3, KYAT1, PDS5B, HOXA10, CDC45, ARHGAP32, CDC7, SEMA6C, UBE2Z, EEF1A2, MAP4K4, ITPKA, INTS3, SGO1, KRABD3, STK11, TULP3, DIRAS1, E2F7, FOXD3, MED13, VWA1, NFE2L1, CACNB3, PXN, SLC46A1, SYNPO, PAQR4, PROM2, APEX2, KLF11, GPSM1, KIF2C, TBX1, CELSR3, LPIN1, RYBP, GLDC, PCMTD2, MYO19, USP43, PRKCZ, CDT1, PI4K2A, A2ML1, KRABD4, ARGLU1, CYFIP2, PPM1F, INVS, SECTM1, CENPA, ITSN2, ZNF236, RDM1, MRPL38, ZNF625, BGLAP, UBE2T, PKP3, USP37, FANCG, RNF44, H2AX, SPC24, SH3GLB2, MCM4, PIAS2, OIP5, CHEK1, KIFC1, HYAL3, UTP23, CPS1, BRCA1, RNFT2, SHPRH, TADA2B, PILRB, MCRIP2, SECISBP2L, KLK3, CNTROB, STRBP, TK1, TPR, LRRC75B, TRIO, RALA, SLCO4A1, EXO1, TTC39B, CDCA2, SCLY, FBXL17, SYNE2, ALPK1, ZNF253, DNMT3B, SDCBP, BPTF, SLC26A1, AIFM2, LRRC61, CKS2, CDC25C, ALB, REEP4, HRAS, SLC5A6, BSPRY, CENPM, ALG3, ZNF500, TYK2, CCDC120, BSDC1, SYT4, PDXDC1, PLK1, ZWINT, UBAP2, KHDRBS3, SLC7A5, TMEM8B, TRMT61A, AMER1, UBE2H, IP6K2, CDC42BPB, PTK2, OXR1, FAM193B, PPP1R35, LAD1, METTL21A, PTMS, TIA1, OAS3, RHPN1, MSX1, CDCA3, CHD8, SPAG5, POGZ, TMC8, R3HDM2, TUBB3, GGA3, SLC52A2, SLC66A2, IRF5, ARF1, ZER1, ACAP3, MZF1, LRSAM1, PRKCD, SLC16A3, ODAD3, POP1, JUND, RNF216, PRAME, NUP210, FUT3, GNPTAB, RERE, SGK3, LPGAT1, RAD54L, ERC1, CTSV, CREBBP, INSIG1, ZNF3, LPP, TMEM39B, NPDC1, ZFAND5, EHMT2, ANKIB1, CDCA4, MAP3K3, USP42, FADS1, RACGAP1, ELMOD3, SERPINA1, KMT2C, EIF4EBP1, PRRC2B, RFC5, FBXO11, MLPH, SEC14L1, FARP2, GRPEL2, H1-3, UBOX5, MAST2, FEN1, VGLL4, KIF4A, CDC20, VHL, AK1, BUB3, TNIP1, RAD51, CCDC183, ANK3, YBX3, CLK3, LZTS1, ORAI2, COMTD1, TTLL5, SENP5, UNK, POLQ, PPP1R3F, GIGYF2, ZNF197, ZNF609, MELK, AP3M2, WWC3, EZH2, CRTC1, CHAF1A, TSC22D4, LMNB1, TRMU, CABP7, TMEM132A, PSMC3IP, NBEAL2, DONSON, SRP19, SLC27A1, BBC3, SGK2, S100PBP, ERP44, AURKA, ISYNA1, RPP25, RNF24, TEF, TROAP, MCF2L, SCARB1, CRYGS, AGO2, PUS1, STK11IP, FAM120C, SS18L1, CIC, TTYH3, AGPAT1, RBM6, ORC6, ZNF646, OVOL1, HAUS8, SOX4, KNG1, NUSAP1, CCDC50, RRM2, HSD11B1L, NCAPG2, ZC3H11A, TYMS, GPI, CDKN2A, RGS12, H4C2, CCNB1, XPO1, CLSPN, VMO1, DICER1, KIF3C, HDAC7, AGBL5, ZNF395, YEATS2, TPM1, CXXC5, BRWD1, MAPKAPK2, BRI3BP, NOXA1, CRYBG2, ABCA3, CDKN2D, IRF7, NOL6, STX2, ZNF785, AR, POU2F1, RALGPS1, LRRC8A, CCDC171, NSD2, ING5, WDR62, PORCN, JAG2, ASH1L, PRKAG2, TMEM201, TMEM184A, SLC7A6, TUBGCP6, SNX29, WDR4, LRP8, NDUFS8, KIF23, PSME3, ZMYND19, BUB1B, BLM, PSD3, IL11, KIAA1549, METRN, STC2, CDC6, ABHD11, POC1A, KIF11, DISP2, USP33, SLC25A19, PTTG1IP, PLEKHS1, SOX11, PRR11, WDR6, BUB1, ZNF160, CHST12, WHRN, GET4, KIF16B, ZBTB43, USP4, RNF208, EMD, NPW, CDCA8, KIAA1671, LUC7L, E2F1, DHCR7, CLCN7, RP9, CEP55, PPFIBP1, ATXN7L2, PLXNA1, PGK1, FANCB, DDX6, GON4L, CACFD1, GTF2IRD1, PIF1, ZNF587, SYNRG, KIF15, ZBTB7B, ASF1B, PBK, BIRC5, ARFGAP1, TOP1MT, LARP4, MNX1, CFAP92, ZDHHC21, LHX2, CEP43, TMEFF2, ABCB6, PDE7A, TRAPPC9, KCNG1, CSNK1D, SDR16C5, ASB6, FASN, VPS13B, CDKN3, ZNF493, GRPEL1, DTL, NR1H2, VDR, ARHGAP35

Column: 41388_2018_488_MOESM2_ESM.xlsx-MPS-CCR-MPS-CCR
Caption: As EMT has been extensively studied in multiple human carcinoma types [17–**2**]  Supplemental dataset 2 - Signature lists and Oncomine
Genes (507): WHRN, SUSD2, NSD2, DIRAS1, RDM1, LTO1, PROM2, CRYBG2, NUDT19, INSIG1, SLC2A1, GSDMB, DISP2, GOLGA3, ZFAND5, ORAI2, SLC25A19, RYBP, ASH1L, HPRT1, SRGAP2, PIK3R3, ABCA3, CRIP2, TULP3, SDR16C5, PHKA2, ZNF3, MRPL38, PGK1, KRABD4, PGP, CCDC50, PDXDC1, CPNE7, TECPR2, NPDC1, SLC66A2, CRTC1, PIP5K1C, BRI3BP, PDS5B, CFAP92, ZFTRAF1, ZNF625, FANCB, NPW, SECISBP2L, GINS2, SOX12, LARP4, GPSM1, VPS13B, CRYGS, PIF1, RP9, LRP8, CLCN7, POP1, MSX1, SFI1, FOXD3, FAM13A, ALB, WDR54, PXN, TNIP1, SCLY, AKAP8L, STRBP, SLC7A6, TRMU, PDRG1, LPIN1, SERPINA1, RFC5, EEF1A2, SLC27A1, SLC7A5, ASB6, MGME1, DOK3, ODAD3, MAST2, LRSAM1, ABCB6, WDR5, SH3BGRL3, BBX, CEP78, ARHGAP11A, SMG6, ZC3H11A, HSD11B2, GAS2L3, MAP4K4, CACFD1, FGL1, RBM6, ZNF646, ZDHHC21, MLPH, ARHGAP26, SH3GLB2, PDIA2, ARRDC1, PPFIBP1, CPS1, RNF213, SMARCC2, POLR3E, H1-3, SREBF2, CACNB3, NR2C2, ABCC5, HYAL3, PLEKHS1, CMTM7, RHPN1, ZNF253, HOXB9, GTF2IRD1, ARHGEF39, PAQR4, PRR12, SETDB1, B4GALNT4, SRP19, PHF21A, RMND5B, AIFM2, ELMOD3, TYK2, ITSN2, CYFIP2, PPM1F, USP42, TOP1MT, PUS1, ZNF236, ZNF395, ZKSCAN1, POU2F1, SEMA6C, AGPAT3, KCNG1, DDX39A, SS18L1, NACC2, ITPR3, LRRC45, OAS3, LPGAT1, TMSB10, RNFT2, KIF3C, ULK1, ARGLU1, CGGBP1, NUP210, WDR62, TIMELESS, RIMKLA, SLC16A3, GDI1, GRAMD1C, ITPKA, GRPEL2, FUT3, TMC8, TRA2B, YEATS2, STK11IP, CIC, FAM120C, CEP43, ARFGAP1, OPLAH, TMEM39B, ISYNA1, BSPRY, RTN3, PCMTD2, LHX2, KMT2C, UBAP2, RALGPS1, PTTG1IP, ATL3, ZNF609, AK4, SDC1, PORCN, ZNF587, PRKAG2, NPEPL1, PLEKHA1, ATAD2, CELSR3, LPP, GET4, SMYD4, ERP44, KYAT1, SIMC1, ZNF821, SLCO4A1, CCDC15, ATXN2, MIGA2, TMEM184A, ALPK1, MAP3K3, SGK2, MID1IP1, ZFYVE19, ATXN7L2, RERE, BPTF, FANCI, CCDC85C, NMU, ZFYVE27, LAD1, HTT, SDCBP, PROSER1, JPT1, SYNRG, LUC7L, SETD5, AASDH, AP3M2, HDAC7, FARP2, TIGD1, TUT7, TEF, MED13, TMEM106C, MCF2L, TTC39B, BBC3, ZNF785, CENPP, SLC26A1, MYO9B, POC1A, TSC22D4, JAG2, CTSV, XXYLT1, ZBTB43, TAPBP, RGS12, FAM193B, REEP3, TTYH3, HCN3, UBOX5, DIPK1B, CLN3, SNX29, MCRIP2, STC2, APEX2, CDCP1, GRB7, SCARB1, PACSIN1, LRRC8A, SCAMP5, VDR, PIMREG, UBE2T, ABHD11, CHST12, PILRB, EPPK1, OVOL1, CCDC171, ASCC3, EXOC4, CCDC40, ZNF160, AGBL5, TTC21A, PTK6, SGK3, SULT1A1, ZER1, NFE2L1, ZNF783, PRRC2B, DSTYK, RCE1, TPRN, ERC1, BSDC1, TOM1L2, CD2BP2, TICRR, TET2, SECTM1, TRPM2, CHD8, F8, PI4K2A, ZNF250, UNK, USP43, PRAME, FADS1, SYT4, PGLS, USP4, GON4L, RNF208, DAZAP1, THBS3, R3HDM2, EPB41L4B, WDR90, CDCA4, MMP11, GTPBP3, CPT1C, PPFIA1, H3C4, DHCR7, POLQ, DNAH11, OXR1, TROAP, TUBA1C, TIA1, ALCAM, PFKP, MCCC2, CCDC183, KIF24, HSD11B1L, TRMT61A, RNASEH2A, ZFP36L1, EHMT2, CLPB, TADA2B, NOXA1, H3C2, RNF216, EGLN3, ITIH4, ZMIZ2, NAPRT, UCK2, FKBP4, AGO2, SHPRH, GAPDH, HIP1R, OSBPL3, EBLN2, MAST1, ARHGAP33, MPHOSPH8, CCDC88C, SENP5, ETF1, EFNA1, PPP1R35, YBX3, GRPEL1, REEP4, KIF16B, KDM5A, CERK, CCDC120, ZNF493, BCOR, PDE7A, WIPI2, GRB14, H4C2, PPP1R3F, SLC46A1, POGZ, CRTC2, TCF25, SYNE2, KIAA1549, ZBTB7B, RNF44, ZNF165, RPP25, PUS7, WDR4, MRPS17, IRX5, ATP5F1D, KRABD3, ZBTB37, VGLL4, C2CD2L, RBM12B, ADAP2, UBE2H, IP6K2, VANGL1, TEP1, COMTD1, PSME3, SLC52A2, NDUFS8, FOXJ1, CCDC174, KHDC4, ARHGAP35, WWC3, METTL21A, ECE2, VMO1, DCAF5, TMEM201, METRNL, BGLAP, POLD3, PLXNA1, S100PBP, HSD17B2, VWA1, LLGL2, TBX1, CCNL2, PTMS, FBXL17, GNPTAB, ZNF500, FHIP2B, METRN, LRRC61, CPT1A, IFITM5, TTLL5, CDC42BPB, KLF11, ARTN, TMEM132A, GLDC, ZNF197, TRIM10, RNF24, MUCL1, KIAA1671, MYO1C, STX2, UBE2Z, ALG3, RABGAP1, RALGAPA2, ANK3, RAPH1, KANSL1, KHDRBS3, NOL6, AGPAT1, SOX11, RASSF7, ABHD8, MZF1, PSD3, A2ML1, LARS1, ZMYND19, PRR7, ACAP3, SLC5A6, PKP3, MORC2, TRAPPC9, SLC25A13, DONSON, TRIB3, SLFNL1, ZNF524, SEC14L1, SPC24, MYO19, FBXO11, AGRN, FBXL6, LRRC75B, DHODH, RAB26, PIP4K2B, ANKIB1, EMD, DDX6, GGA3, CXXC5, EVPL, OIP5, BRWD1, PKM, MNX1, UTP23
